Paper: PMC10023659 (part 2 of 8)
Source: Rummagene, which extracts columns of genes from supplementary tables. Genes are given as human symbols even where the study used another organism, and not in the table's order.

Column: 41398_2023_2392_MOESM2_ESM.xlsx-SCZ_Pos_atypical-Differential_gene_expression_statistics_limma
Caption: the SCZ expression signature calculated based on the larger PsychENCODE dataset [2] (Supplementary Fig. **S1**)  Supplementary Table S1
Genes (2197): A2M, A4GALT, AAMDC, AAMP, ABCB1, ABCB9, ABCC12, ABCC9, ABCG2, ABI1, ABLIM2, ACAD11, ACADS, ACAP3, ACKR3, ACOT9, ACP1, ACSL5, ACTA2, ACTB, ACTC1, ACTG1, ACTR10, ACVR1, ACVR2B, ACY3, ACYP1, ADAM19, ADAMTS2, ADAMTS6, ADAMTS8, ADAMTS9, ADAP1, ADAP2, ADCK1, ADCYAP1, ADGRA1, ADGRA2, ADGRB1, ADGRB2, ADGRE2, ADGRG6, ADH5, ADIPOR1, ADIRF, ADM, ADO, ADRA1B, ADRA1D, ADRB1, AFAP1, AFF1, AFF2, AFF4, AGFG2, AGO1, AGO2, AGTRAP, AHCTF1, AHCYL1, AIDA, AIG1, AJM1, AK4, AKAP1, AKAP12, AKAP5, ALDH16A1, ALDH18A1, ALDH1L1, ALDH3A2, ALDH6A1, ALKBH2, ALOX12B, ALPL, AMIGO2, AMMECR1L, ANAPC7, ANGEL2, ANGPTL4, ANKMY2, ANKRD10, ANKRD13D, ANKRD2, ANKRD30B, ANKRD31, ANKRD33B, ANKRD35, ANKRD37, ANKRD44, ANKRD52, ANKRD54, ANKRD55, ANKRD9, ANKS1A, ANO10, ANOS1, ANP32A, ANTKMT, ANXA7, AOAH, AP1S3, AP3S2, AP4B1, AP4M1, AP5B1, APBB1IP, APEX1, API5, APLF, APMAP, APOBEC3C, APOL6, AQP1, AQP9, ARB2A, ARC, AREL1, ARFGAP2, ARFGAP3, ARG2, ARHGAP18, ARHGAP20, ARHGAP25, ARHGAP28, ARID3B, ARID5A, ARID5B, ARK2C, ARL4A, ARL4D, ARL6IP1, ARRDC3, ASAP1, ASAP2, ASAP3, ASIC1, ASPH, ASPHD2, ASPNAT, ATAD2, ATAD5, ATF5, ATF6, ATF7IP, ATG16L1, ATG16L2, ATG4D, ATOH7, ATOX1, ATP1B2, ATP2B4, ATP5PD, ATP6V1D, ATP6V1E1, ATXN2, ATXN7L2, ATXN7L3, AUH, AVPI1, AZI2, B3GALNT1, B3GALT6, B3GNT5, B4GALNT1, B4GALT2, B4GAT1, BAD, BAG3, BAHD1, BANK1, BARD1, BBC3, BBS2, BCL11A, BCL2L11, BCL2L13, BCL3, BCL6, BCL7B, BCL7C, BCL9L, BDNF, BEAN1, BEGAIN, BEND4, BEX2, BEX3, BFSP1, BICDL1, BICRA, BLNK, BLVRA, BLVRB, BNIP3, BNIP3L, BOC, BOLA1, BRCC3, BRD8, BRF1, BRINP1, BRIP1, BRPF3, BRSK2, BSPRY, BST2, BTF3, BTG1, BTN3A3, C10orf105, C11orf96, C15orf40, C15orf61, C17orf58, C1QTNF3, C1R, C1RL, C1S, C1orf53, C2CD2, C2CD3, C4B, C4orf50, C5orf34, C6orf141, C9orf78, CA13, CA4, CA8, CABCOCO1, CABLES2, CACHD1, CACNA1G, CACNA1H, CACNB1, CACNB3, CACNG4, CALHM2, CAMK2D, CAMLG, CANX, CAPN15, CAPN2, CARD11, CARD9, CARNMT1, CARTPT, CASKIN1, CASP10, CASP7, CASQ1, CASS4, CATSPERE, CBARP, CBFA2T3, CBL, CBLL1, CBX1, CBX6, CCDC127, CCDC148, CCDC160, CCDC171, CCDC175, CCDC184, CCDC28A, CCDC3, CCDC59, CCDC69, CCDC82, CCKBR, CCL2, CCL28, CCM2L, CCN2, CCND1, CCNQ, CCNY, CCNYL1, CD44, CD59, CD81, CD84, CDC50A, CDC6, CDCA4, CDH18, CDH22, CDK2, CDK5R2, CDKL1, CDKN1A, CDON, CEBPA, CEBPB, CEBPD, CEBPZOS, CELF5, CENPC, CENPN, CENPO, CEP57, CEP57L1, CFAP43, CFAP46, CFAP54, CFAP57, CFAP90, CHAC2, CHAF1B, CHCHD4, CHCHD7, CHD2, CHD4, CHEK1, CHI3L1, CHI3L2, CHMP5, CHP1, CHPF2, CHRM5, CHRNA2, CHRNA6, CHSY1, CIART, CIMAP3, CIRSR, CLDN1, CLEC14A, CLPTM1L, CLSPN, CLTCL1, CLU, CLVS2, CMPK2, CNBP, CNN3, CNOT9, CNST, CNTLN, CNTN1, CNTNAP3, COBLL1, COCH, COL12A1, COL15A1, COL21A1, COL24A1, COL3A1, COL4A1, COL5A3, COL9A1, COLEC12, COPG2, COPRS, COQ3, COQ8B, CORO1A, CORO1B, CORO2B, COX14, COX15, COX7A2L, CP, CPD, CPE, CPED1, CRABP1, CRABP2, CREBRF, CRH, CRHBP, CRISPLD1, CROCC, CRYL1, CSDC2, CSK, CSKMT, CSNK1A1, CSNK1G2, CSPG4, CSRP2, CSTF1, CSTF3, CTCF, CTDSPL2, CTNNB1, CTNND1, CTPS2, CTTNBP2, CTXND1, CUTC, CWC15, CX3CL1, CX3CR1, CXCL12, CXCL5, CXCR4, CXXC4, CYB561A3, CYB561D1, CYB5R4, CYFIP1, CYGB, CYP11A1, CYP2R1, CYP4F11, CYYR1, DAAM1, DACH1, DAGLA, DARS1, DAW1, DCAF7, DCAKD, DCBLD2, DCP2, DCT, DDIT4, DDX18, DDX55, DDX6, DENND2D, DENND4A, DEPP1, DERL1, DESI1, DGAT1, DGAT2, DGCR8, DGKG, DGKZ, DHCR24, DHDDS, DHRS13, DHRS7, DHX40, DHX58, DIPK1A, DIRAS3, DIS3, DKK3, DLGAP3, DLK2, DLX1, DLX2, DNAH6, DNAI7, DNAJB5, DNAJC12, DNAJC21, DNAJC9, DNASE2, DNMT1, DNMT3A, DNMT3B, DOK4, DOT1L, DPF1, DPH3, DPP3, DPYSL2, DPYSL3, DRAM1, DRC8, DRG1, DROSHA, DSC2, DSG3, DSN1, DSTN, DSTYK, DTNA, DTX3L, DTX4, DUS1L, DUSP1, DUSP11, DUSP14, DUSP26, DUSP4, DUSP5, DUSP6, DUSP9, DUT, DYDC2, DYM, DYNLL1, DYNLRB1, DYNLT1, DYRK4, DZIP1, E2F3, E2F4, E4F1, EAPP, EBF1, ECE1, ECH1, ECI2, EDC3, EDF1, EDN1, EDN3, EEF2K, EFEMP1, EFNA1, EFNB2, EFR3B, EGR1, EGR2, EGR3, EGR4, EID2B, EIF2AK2, EIF2S3, EIF3D, EIF3E, EIF3I, EIF3L, EIF4A1, EIF4B, EIF4H, ELAVL3, ELFN1, ELL2, ELOVL6, EMCN, EME2, EML3, EMP1, EMP2, EMP3, EMX2, ENDOG, ENO1, ENOX2, ENTPD1, ENTPD2, ENTR1, ENTREP1, EPB41, EPHA2, EPHA8, EPHB2, EPHB3, EPHX1, EPM2A, EPM2AIP1, EPN2, EPOP, EPS8L2, ERBB2, ERGIC1, ERICH3, ERMAP, ERVMER34-1, ESAM, ESRRA, ETFDH, ETNK1, ETS1, ETS2, ETV1, ETV4, ETV5, ETV6, EVI2B, EVI5L, EXOSC2, EXOSC5, EXOSC7, EXOSC8, EXPH5, EXTL1, EYA4, F3, FAAP100, FABP5, FABP6, FAHD1, FAHD2A, FAHD2B, FAM117B, FAM131A, FAM161A, FAM161B, FAM162A, FAM174B, FAM181A, FAM219B, FAM222B, FAM3C, FAM43A, FAM78A, FANCF, FANCI, FARP1, FASTK, FASTKD5, FBLN7, FBRSL1, FBXL13, FBXL18, FBXL19, FBXL6, FBXO10, FBXO17, FBXO21, FBXO4, FBXO40, FBXO9, FCHO2, FCRLB, FDXACB1, FEM1C, FERMT1, FERMT2, FGD5, FGF2, FGFRL1, FGGY, FGL2, FHIP1A, FHL1, FHL2, FIGN, FILIP1L, FKBP5, FLI1, FLII, FLRT1, FMNL1, FN3KRP, FNDC4, FNIP2, FOXF2, FOXG1, FOXK2, FOXO3, FOXQ1, FREM3, FRMD6, FRMPD1, FRMPD3, FSCN1, FSTL1, FUBP1, FUNDC1, FURIN, FYRD1, FZD4, FZD5, FZD7, G2E3, GABARAP, GABARAPL2, GABRE, GADD45A, GADD45B, GADD45G, GAL3ST4, GALK1, GALM, GALNT16, GALNT2, GALNT9, GAN, GAPDH, GAS2L1, GASK1A, GASK1B, GBA2, GBE1, GBP4, GCHFR, GDF10, GDF11, GDI2, GDPD2, GDPGP1, GEMIN2, GFAP, GFER, GGACT, GGH, GGN, GIMAP1, GIMAP7, GIMAP8, GK, GLCCI1, GLI2, GLIPR1L2, GLIS3, GLRX, GLYCTK, GMEB2, GMNN, GMPR, GNA12, GNA14, GNAI3, GNB2, GNG7, GNPDA1, GOLPH3, GPAT3, GPD1L, GPKOW, GPR12, GPR137, GPR137C, GPR146, GPR149, GPR150, GPR155, GPR17, GPR183, GPR26, GPR27, GPR3, GPR34, GPR52, GPR6, GPR68, GPR85, GPS2, GRAMD2A, GRAMD4, GRB2, GRIP2, GRK2, GRK5, GRM2, GRM5, GRPEL1, GSAP, GSE1, GSK3A, GSTM3, GTF2A1, GTF2B, GTF2E2, GXYLT2, GYS1, H1-10, H1-2, H1-3, H2AC8, H2AJ, H2AZ1, H2BC13, H2BC15, H2BC26, H2BC5, H2BC7, H2BC8, H3C10, H4C1, H4C16, H4C5, HAP1, HCFC2, HDAC9, HDHD3, HEATR1, HEATR3, HEBP1, HEBP2, HECA, HECTD3, HEG1, HELLS, HELZ2, HERC5, HERC6, HES4, HES6, HEXIM1, HGH1, HHEX, HIF1A, HIF3A, HIGD1A, HIGD1B, HILPDA, HIPK3, HIRA, HIVEP1, HIVEP2, HIVEP3, HLF, HMGB2, HMGCLL1, HMGN2, HMGN3, HMGN4, HNRNPA1, HNRNPC, HNRNPD, HNRNPH2, HNRNPK, HNRNPR, HOMER1, HOOK2, HPGDS, HPSE2, HR, HRH1, HRH2, HS3ST1, HS3ST3B1, HSD11B1, HSD3B7, HSF2, HSPB8, HSPBAP1, HTATSF1, HTR1D, HTR5A, IAH1, IBA57, ICAM1, ICMT, IDNK, IDUA, IER2, IER5, IFI35, IFIT1, IFITM1, IFITM2, IFITM3, IFNAR1, IFNGR2, IFNLR1, IFT25, IFT54, IFT56, IFT74, IGBP1, IGDCC4, IGF1, IGFBP5, IGSF21, IGSF6, IGSF9B, IKZF2, IL16, IL18, IL18BP, IL1R1, IL36R, IL4R, ILDR2, IMMP1L, IMMP2L, IMPA1, IMPDH2, INF2, ING2, ING3, INHBA, INKA2, INPP5D, INPP5E, INSYN1, INSYN2A, INTS12, INTS15, INTS2, INTU, IQGAP3, IQSEC3, IQUB, IRAG1, IRAK1, IRAK2, IRF7, IRGQ, IRS4, ISM1, ITGA8, ITGAX, ITGB4, ITIH5, ITM2A, ITM2C, ITPKA, ITPKB, ITPKC, ITPRIPL1, JADE1, JADE2, JAG2, JAK3, JCAD, JMJD7-PLA2G4B, JMY, JOSD1, KANTR, KAZALD1, KBTBD6, KCNA1, KCNA5, KCNB1, KCNC3, KCNE4, KCNF1, KCNG1, KCNH2, KCNIP3, KCNJ14, KCNJ16, KCNK1, KCNK10, KCNK12, KCNK3, KCNK6, KCNN1, KCNN2, KCNS3, KCNV1, KCTD1, KCTD17, KCTD3, KDM1A, KDM3A, KIAA0040, KIAA0586, KIAA1191, KIAA1549, KIF21B, KIF26A, KIF26B, KIFBP, KIFC3, KLF10, KLF15, KLHDC9, KLHL12, KLHL15, KLHL17, KLHL25, KLHL27, KLHL7, KMO, KMT2D, KMT5A, KPNB1, KRABD4, KRT5, L2HGDH, LANCL3, LAP3, LAPTM4A, LASP1, LBH, LCAT, LDB2, LDHA, LDOC1, LEF1, LETMD1, LGALS3, LGALS8, LGI2, LGI4, LGMN, LHFPL6, LIMK2, LIN7C, LINGO1, LINGO3, LINS1, LIPH, LMNB1, LMNB2, LMO1, LMOD1, LOC728392, LOC728743, LOX, LOXHD1, LPAR5, LPAR6, LPIN1, LRCH4, LRFN3, LRFN4, LRP2BP, LRP3, LRP8, LRRC23, LRRC24, LRRC27, LRRC34, LRRC3B, LRRC4, LRRC75A, LRRC8C, LRRN1, LRRTM1, LRTM2, LSM6, LSP1, LSR, LTA4H, LTBP1, LTC4S, LTV1, LUM, LURAP1L, LXN, LYL1, LYPD1, LYPLA1, LZTS1, MACROD1, MACROH2A1, MAF, MAFG, MAFK, MAGEE2, MAGOHB, MAML3, MAN1A1, MANBA, MAOB, MAP2K6, MAP3K1, MAP3K6, MAP3K9, MAP4K3, MAP6, MAPK3, MAPKAP1, MAPKAPK5, MARCHF3, MARCHF4, MARCHF5, MARCKS, MARK2, MARVELD1, MAS1, MASP1, MAST2, MATN2, MBD3, MBD4, MBD6, MC4R, MCEE, MCF2L, MCM2, MCM4, MCM6, MCOLN1, MCRIP1, MDGA1, MECOM, MECP2, MED10, MED9, MEIS3, MEPE, METTL14, METTL18, METTL21A, METTL8, MFAP1, MFGE8, MFHAS1, MFSD12, MFSD2A, MGAT4B, MGST1, MICAL1, MICOS10, MID2, MIDEAS, MIF, MIGA2, MLST8, MMACHC, MMD2, MMP17, MMP2, MMUT, MN1, MNDA, MNS1, MOB3C, MOK, MPEG1, MPI, MPPED2, MR1, MRFAP1, MRPL10, MRPL17, MRPL20, MRPL44, MRPL46, MRPL48, MRPS21, MSANTD1, MSANTD2, MSANTD3, MSI1, MSRB2, MT1E, MT1G, MT1M, MT1X, MT2A, MTARC2, MTM1, MTMR11, MTSS2, MTUS2, MVP, MX1, MX2, MYCT1, MYD88, MYH7, MYL12B, MYL3, MYO1B, MYO9A, MZF1, N4BP2, N4BP2L1, N4BP3, NAA35, NAA40, NAAA, NAALAD2, NAB2, NABP1, NACA, NACC1, NADK, NALCN, NALF2, NAMPT, NANOS1, NANS, NBPF1, NCAPD3, NCKAP5L, NCOA3, NCOA5, NCOR2, NDC1, NDP, NDST3, NDUFA2, NDUFS5, NECTIN1, NECTIN3, NEIL2, NEK11, NELL2, NEMP1, NETO2, NEURL1, NEUROD6, NEXN, NFIC, NFIL3, NFKBIA, NFKBID, NFKBIE, NFRKB, NGB, NGDN, NGLY1, NHLRC1, NID1, NIM1K, NIPSNAP3B, NKX1-2, NLE1, NLRP1, NMI, NOAZFP, NOC4L, NOL3, NOL4L, NOL6, NOL9, NONO, NOTCH3, NPAS4, NPIPA1, NPM1, NPTX2, NPY1R, NR1D1, NR2F2, NR3C1, NR4A1, NR4A3, NRROS, NSMCE1, NSMCE2, NSUN2, NT5DC3, NTAQ1, NTHL1, NTSR1, NUAK1, NUBP2, NUBPL, NUCB1, NUDT10, NUDT11, NUDT7, NXPH3, OBI1, OCIAD1, OCRL, ODAD2, OGA, OLFM1, OLFML3, OLR1, ONECUT2, OPA3, OPHN1, OPRD1, OPRK1, OPRM1, OR2AG2, OR3A2, ORAI2, ORC3, OS9, OSBP2, OSBPL11, OSBPL3, OSMR, OSTN, OVOL2, OXCT1, OXTR, P2RX5, P2RY12, P2RY13, P3H4, P4HA1, P4HB, PABIR1, PABIR2, PABIR3, PABPC1L2A, PABPC5, PACRGL, PAICS, PALLD, PALM2AKAP2, PALM3, PANX2, PARD3, PARD6A, PARK7, PARM1, PARP9, PASK, PBDC1, PBX2, PBXIP1, PCBP3, PCDH12, PCDH8, PCDHA8, PCDHAC1, PCDHB16, PCDHB2, PCDHB4, PCDHB5, PCDHB7, PCDHB9, PCDHGA2, PCDHGA3, PCDHGA8, PCDHGA9, PCDHGB1, PCNX3, PCSK1, PCYOX1, PDCD2, PDCD4, PDE10A, PDE5A, PDE7B, PDE9A, PDGFB, PDK1, PDLIM1, PDLIM2, PDLIM4, PDP2, PDPN, PDSS1, PDXP, PDYN, PDZRN3, PEAK1, PEBP1, PEG10, PER2, PEX1, PEX5, PEX7, PGAM5, PGAP6, PGBD2, PGGHG, PGK1, PGM2L1, PGM5, PGP, PGR, PGRMC2, PHACTR3, PHAF1, PHC1, PHC3, PHF11, PHF20, PHF24, PHF3, PHKG1, PHLDA3, PHLDB2, PHOSPHO1, PHPT1, PHTF2, PI15, PIAS1, PIGA, PIK3IP1, PIK3R5, PILRA, PIM1, PIP5K1C, PIR, PISD, PITHD1, PKIA, PKNOX2, PLAAT4, PLAAT5, PLCD1, PLCE1, PLCG2, PLCL2, PLCXD3, PLD4, PLD5, PLEKHA1, PLEKHA4, PLEKHF1, PLEKHO1, PLGLB1, PLIN1, PLIN2, PLIN5, PLK4, PLN, PLOD2, PLP2, PLPP7, PLS1, PLSCR1, PLSCR4, PLXDC1, PLXNA1, PLXNA2, PLXNA4, PM20D2, PML, PMPCB, PNMA6F, PNOC, PNPLA8, PNRC1, POGLUT1, POLD2, POLI, POLK, POLR1D, POLR1E, POLR1G, POLR2I, POLR3H, POM121, POM121C, POMGNT1, POT1, POU2AF3, POU3F1, POU3F2, POU3F3, POU3F4, POU6F1, POU6F2, PPAT, PPEF1, PPIA, PPIH, PPIL2, PPIL4, PPM1F, PPM1G, PPM1K, PPP1CA, PPP1R12C, PPP1R1B, PPP1R3B, PPP6R1, PRAG1, PRDM10, PRDM11, PRDM4, PRDX4, PRELID2, PRICKLE1, PRKAB2, PRKD1, PRKX, PRMT6, PROB1, PROS1, PRPF40B, PRR13, PRR7, PRSS3, PSAP, PSIP1, PSMB4, PSMC3IP, PSMD10, PSMD4, PSME3, PSME4, PSMG3, PSRC1, PTAFR, PTCHD1, PTGES2, PTGR1, PTGS1, PTPN14, PTPN2, PTPRB, PTPRE, PUM1, PUSL1, PWWP2B, PWWP3A, PXDC1, PXN, PYGB, PYGL, QARS1, QPRT, R3HDM2, RAB11FIP3, RAB15, RAB24, RAB34, RAB35, RAB3D, RAB40C, RAB9B, RAD9A, RADIL, RAE1, RAI1, RAI14, RALA, RALGDS, RAMP2, RAN, RANBP17, RAPGEF1, RAPH1, RARA, RARB, RASAL3, RASD1, RASGRF1, RASL10A, RASL11A, RASL11B, RASL12, RASSF3, RASSF4, RASSF5, RBBP7, RBFOX3, RBIS, RBM11, RBM12, RBM43, RBMX2, RBPMS, RC3H1, RC3H2, RCC2, RCL1, RCSD1, RELB, RELL1, REPS1, RER1, RERGL, REV3L, REXO1, REXO5, RFC2, RFESD, RFTN1, RFX4, RGL1, RGPD3, RGS10, RGS12, RGS18, RGS5, RGS8, RHBDL3, RHOB, RHOBTB1, RHOBTB2, RHOBTB3, RHOC, RHOT2, RIGI, RIMOC1, RIMS1, RIOK1, RIOK3, RIPOR1, RIPOR2, RLF, RLIM, RMI1, RMND5B, RNF112, RNF113A, RNF121, RNF144A, RNF157, RNF166, RNF181, RNF19A, RNF227, RNF24, RNF40, ROBO3, ROM1, ROR2, RPA1, RPE, RPH3A, RPL12, RPL15, RPL23, RPL24, RPL26L1, RPL27A, RPL3, RPL36, RPL39L, RPL4, RPL5, RPL6, RPL7, RPRM, RPS14, RPS15, RPS25, RPS4X, RPS6KA2, RPS6KA3, RPS6KA5, RPS6KC1, RPS6KL1, RPS7, RPS8, RPSA, RPUSD1, RRAGB, RRAGC, RRM1, RRP7A, RSAD2, RSBN1, RSPO2, RSPO3, RTCB, RTKN2, RTL6, RTL8C, RTN2, RTN4R, RTN4RL1, RTN4RL2, RTP1, RUBCNL, RWDD2A, S100A1, S100A6, S100A8, S100A9, S1PR3, SALL3, SAMD8, SAP18, SAP30BP, SARDH, SARM1, SART3, SBDS, SBK1, SCAP, SCAPER, SCARA3, SCD, SCN9A, SCNN1D, SCRT1, SCRT2, SCUBE1, SDHAF1, SDK1, SDS, SEC22B, SEC24A, SEC31A, SEC61G, SELENOM, SELPLG, SEM1, SEMA3A, SEMA3F, SEMA3G, SEMA4B, SEMA5A, SEPHS2, SERHL2, SERINC1, SERPINB1, SERPING1, SESN1, SETBP1, SETD1A, SETD1B, SETDB2, SEZ6, SF1, SF3B2, SF3B3, SFMBT1, SFPQ, SFTPC, SFTPD, SFXN1, SFXN5, SH2B3, SH3BP1, SH3BP5, SH3GL1, SH3GL2, SH3RF1, SHANK3, SHC1, SHISA5, SHKBP1, SHMT1, SHOC2, SHROOM3, SIK2, SIN3A, SIRAL1, SIRT6, SKI, SLC10A4, SLC11A1, SLC11A2, SLC14A1, SLC16A3, SLC19A1, SLC20A1, SLC25A33, SLC25A38, SLC25A43, SLC25A44, SLC26A11, SLC26A4, SLC26A8, SLC2A1, SLC2A4, SLC2A6, SLC30A5, SLC30A7, SLC35A4, SLC35C1, SLC35G1, SLC36A1, SLC38A12, SLC38A5, SLC38A7, SLC39A14, SLC39A4, SLC40A1, SLC44A3, SLC46A3, SLC49A4, SLC5A8, SLC68A1, SLC6A15, SLC7A1, SLC7A2, SLC8A3, SLC8B1, SLC9C2, SLC9D1, SLCO2A1, SLITRK4, SLU7, SLX4, SMAD1, SMARCA1, SMCHD1, SMG1, SMIM18, SMIM19, SMIM20, SMIM43, SMNDC1, SMPD3, SMURF1, SMURF2, SNCG, SND1, SNRNP27, SNRPA, SNRPD2, SNRPN, SNX25, SNX27, SNX31, SOBP, SOCS3, SOCS6, SOCS7, SOD1, SOD3, SOHLH1, SORBS3, SORD, SOSTDC1, SOX1, SOX12, SOX18, SOX4, SOX9, SP110, SPARCL1, SPATA17, SPATA2L, SPC24, SPECC1, SPECC1L, SPEF1, SPEG, SPMIP1, SPNS2, SPOCK1, SPON2, SPRED1, SPRED2, SPRED3, SPRN, SPRY2, SPRY4, SPRYD4, SPTSSA, SQLE, SRF, SRGAP2, SRGAP2B, SRP14, SRP54, SRPK2, SRRT, SSBP4, SSR3, SST, ST3GAL2, ST6GAL1, ST8SIA2, ST8SIA5, STAP2, STAR, STAT1, STAT3, STAT4, STEAP3, STIM2, STIMATE, STK10, STK17A, STK3, STK36, STK4, STK40, STOM, STON2, STRN4, STX10, STX4, STYXL2, SUCLG1, SUCNR1, SUGP2, SUPT6H, SYCP2L, SYNDIG1, SYNGR1, SYNJ2, SYNPO, SYNPR, SYT12, SYT5, SYTL4, TAB2, TACC2, TAF10, TAF1C, TAF9B, TAFA5, TAGAP, TAGLN2, TAL1, TAMALIN, TANGO2, TAOK3, TATDN2, TBC1D13, TBC1D15, TBC1D20, TBC1D22B, TBC1D30, TBCA, TBCB, TBL1X, TCAF2, TCEA3, TCEAL2, TCEAL3, TCERG1L, TCOF1, TDRD9, TEAD3, TEC, TECTA, TENM3, TERF2IP, TESK1, TET3, TEX29, TEX9, TFDP1, TGFB2, TGFBR3, TGIF1, TGM2, THAP10, THRA, THUMPD3, TICAM1, TIE1, TIFA, TIGAR, TIMM10, TIMM17B, TIMM44, TIMM50, TIMM9, TIMP1, TIPARP, TIPE1, TIPE3, TIPIN, TLCD2, TLCD3B, TLCD4, TLL2, TM7SF3, TMBIM1, TMED10, TMEM107, TMEM119, TMEM121B, TMEM151B, TMEM158, TMEM161B, TMEM167B, TMEM169, TMEM176A, TMEM176B, TMEM178B, TMEM184B, TMEM192, TMEM198, TMEM201, TMEM205, TMEM215, TMEM223, TMEM229B, TMEM242, TMEM250, TMEM255A, TMEM259, TMEM38A, TMEM39B, TMEM42, TMEM52B, TMEM53, TMEM54, TMEM74, TMEM86A, TMEM87B, TMEM97, TMOD1, TMPRSS3, TMPRSS5, TMSB10, TMUB1, TNFAIP1, TNFRSF10B, TNFRSF11B, TNFRSF13C, TNFRSF1A, TNFSF10, TNFSF4, TNIP1, TNIP2, TNNT2, TNRC18, TNS3, TOMM20, TOR2A, TOX, TP53, TP53RK, TPBG, TPBGL, TPD52L1, TPI1, TPST1, TPX2, TRAF3, TRAF3IP2, TRAF6, TRAF7, TRAK2, TRAM2, TRAPPC1, TRAPPC14, TRIB1, TRIB2, TRIB3, TRIM17, TRIM21, TRIM22, TRIM25, TRIM46, TRIM67, TRIP10, TRIP12, TRIP13, TRIQK, TRMT61A, TRMU, TRPC1, TRPC3, TSC22D1, TSLIG3C, TSPAN17, TSPAN2, TSPAN33, TSPAN7, TSR2, TTBK1, TTC1, TTC33, TTC5, TTF1, TTL, TTPAL, TTYH3, TUBB6, TUBG1, TUFT1, TULP3, TWIST1, TXK, TXNDC16, TYMP, UBA7, UBASH3B, UBE2D4, UBE2E3, UBE2L6, UBL5, UBTF, UCK2, UCKL1, UGT8, UHRF2, ULK3, UNC119B, UNC45A, UNC50, UNC79, UNG, UPF1, UQCC2, UQCC4, USB1, USP13, USP20, USP21, UST, UTRN, UXS1, VAMP5, VANGL1, VAPA, VASH1, VASH2, VAT1L, VAV3, VEGFA, VGF, VILL, VIPAS39, VIPR1, VIT, VKORC1, VPS13B, VPS33B, VSX1, VWA5A, VWC2, WASL, WBP11, WBP2, WDFY4, WDPCP, WDR19, WDR33, WDR54, WDR55, WDR75, WFS1, WIPF2, WIPF3, WLS, WNT10A, WNT5B, WNT7A, WSB2, WTAP, WWC1, XK, XKR7, XPNPEP1, XRCC5, XRN1, XYLT1, YAP1, YBX3, YJEFN3, YJU2, YLPM1, YPEL1, YPEL4, YPEL5, YRDC, YTHDF1, ZBTB16, ZBTB18, ZBTB2, ZBTB33, ZBTB46, ZBTB7A, ZC3H6, ZC3H7B, ZC3HAV1, ZCCHC17, ZDBF2, ZDHHC15, ZDHHC22, ZDHHC23, ZDHHC5, ZDHHC6, ZDHHC8, ZFAND1, ZFAT, ZFHX2, ZFP3, ZFYVE19, ZIC1, ZIC4, ZMAT5, ZMYM6, ZNF12, ZNF138, ZNF160, ZNF197, ZNF207, ZNF212, ZNF219, ZNF224, ZNF230, ZNF239, ZNF256, ZNF283, ZNF287, ZNF292, ZNF300, ZNF316, ZNF318, ZNF331, ZNF335, ZNF354A, ZNF385A, ZNF395, ZNF41, ZNF410, ZNF430, ZNF438, ZNF441, ZNF442, ZNF460, ZNF468, ZNF469, ZNF470, ZNF483, ZNF511, ZNF521, ZNF525, ZNF529, ZNF534, ZNF547, ZNF571, ZNF583, ZNF598, ZNF607, ZNF610, ZNF611, ZNF628, ZNF641, ZNF654, ZNF658, ZNF684, ZNF713, ZNF727, ZNF749, ZNF765, ZNF772, ZNF774, ZNF791, ZNF804B, ZNF81, ZNF865, ZNF888, ZNF92, ZNRF1, ZRANB3, ZSCAN2, ZSWIM4, ZSWIM7, ZSWIM8, ZUP1, ZZZ3
